Paper: PMC7331093 (part 1 of 3)
Gene lists read by software from the paper's tables and supplementary files (Rummagene). Names were converted to human gene symbols, whatever the organism studied; row order is not kept.

Column: NIHMS1597713-supplement-Table_S7.xlsx-Validation_via_targeted_mass_sp-Validation_via_new_targeted_mass_spectrometry_data
Caption: between protein and mRNA data for immune- and stromal-derived signatures (Figures S6A and S6B; **Table S7**)
Genes (10): POSTN, HLA-A, PECAM1, PGM1, HLA-C, C5, STAT1, PKM, VEGFA, HLA-B

Column: NIHMS1597713-supplement-Table_S7.xlsx-NeoFlow-Gene
Caption: between protein and mRNA data for immune- and stromal-derived signatures (Figures S6A and S6B; **Table S7**)
Genes (2015): UMAD1, SLC7A1, MIMS2, TULP4, PRRC2B, SHANK3, RTKN, ZNF43, SLC10A1, ACSL1, OPTN, MAP2K3, TUBB4A, ZNF518B, SLC16A13, USP34, COLEC11, SFXN4, PPIP5K1, TLN1, RYR2, SCN10A, OR13D1, CPA2, STK32A, PTPRZ1, F13B, NRN1L, SLC6A15, SLC9B1, CATSPER1, EFR3A, UTP14C, LSG1, CISH, SLC22A12, EXOSC2, WNT8B, SETX, ANKRD31, CANX, CUL5, SHF, DDX20, CHUK, BUB1, TPO, IQSEC2, UGT8, FDPS, SLFN12L, TTLL7, MAB21L4, FAM151A, ATP13A1, ERCC3, ATP6V0A4, PPP1R11, MYH3, CFAP58, PANX3, UBC, MALRD1, ZNF319, FOLR2, CACNA1I, BRD7, OR2B2, HIVEP3, PRAMEF20, DNAH2, TCN1, ZNF382, ZDBF2, UBXN2A, MUC5AC, CYFIP2, TACC1, THOC1, CLMN, HMG20A, DNAH17, LOXHD1, PROM1, TFAM, PLAUR, C6, URGCP, MSTO1, FAM170B, DNMT3A, FAT4, CDK17, TAS2R16, L1TD1, ASTL, CNTRL, EEF2K, SAP30L, ISYNA1, SPC24, HIP1R, PIEZO1, MARK2, GREB1, AGPAT3, PTH2, PRPF40B, SYN1, ZNF534, GRK5, XIRP2, DYRK4, NOM1, STKLD1, CHD2, ABCA2, MTOR, PRDM14, PCED1A, RASSF10, PSMB4, OSBPL2, GRIN3A, DBNDD2, HNRNPUL2, NAPB, KIAA1328, SLC27A1, NIPBL, SUPT6H, ZSCAN10, CLEC4E, REDIC1, CPAMD8, STARD5, SEC16A, RGS5, MCM9, UNC5A, USP17L2, NAALAD2, BRINP1, PPFIA2, TEX13A, RAB7A, VLDLR, SLC3A1, RPS14, EIF2AK4, TMEM145, DSC3, OR5I1, PTGER4, NOX3, UGT2A3, FGF10, ATXN2L, PNPLA3, CPNE7, OR10K1, SFTPB, PADI6, NAP1L2, MAPT, HADH, CSE1L, AQR, TMEM132C, HUS1, RPS6KA1, THOC5, HYDIN, DTD2, HOXA2, PREX2, TMC2, HTR5A, CCDC146, ANHX, ACE, PLOD2, IL32, VPS16, NRDE2, TCTN3, SLITRK2, TDRD12, CYTH3, FBXW5, CTNNA2, GOLGA8J, ZNF235, PARS2, BIRC2, LOXL4, GAS2L2, KPNB1, BEND3, KCNK16, TOX, MAN2A1, YWHAB, ITPKC, ARHGAP24, ZNF713, CD207, FAM168A, GSTO1, RXFP1, POSTN, AQP9, YWHAQ, AHR, MAMDC4, HEXD, SNX5, CTNNA1, RIMS1, ALG10, CLCN5, GBA2, RGS9, PDGFRA, SESN1, MFF, ARHGAP32, NLRC3, CPNE3, DAGLA, AP4E1, N4BP2, NKTR, RHOB, CFAP74, IRAG1, HS3ST3A1, CAND1, RASIP1, OR1N2, TTN, MOB4, KCNH2, HMCN1, WDFY4, RNF213, WDR38, LRRC7, ADAMTS18, DCHS2, PLEKHG2, RASGRP4, RDH13, ARAP2, CHM, MGAT1, SLC16A12, POU3F2, FSCN1, TOMM6, WDR18, DYSF, FBRS, AMPH, RIBC1, LIF, ARHGEF18, DVL2, ZNF248, STAG1, RBM4, NCAPG2, CHST1, GP5, SORCS3, ABCA1, B3GNT8, KLB, BIRC6, HCN4, JRK, MROH2B, SLC60A2, CDH23, OTOP2, CNTNAP1, NDUFC2-KCTD14, GRIP2, FAM227A, GUCY2D, UNC13A, RABEP2, ZFY, SORCS2, DENND5B, ANKDD1A, SACS, ACO1, CCNT1, NBEAL1, FZD6, BAZ1A, CASP5, LRRC49, ZNF236, SWSAP1, ZHX2, DCHS1, CCNO, CSN2, CDH4, MLLT3, ZNF419, WT1, UBASH3B, OR6F1, SLC25A13, ACBD7, OR4F17, C2CD3, RNF128, MAML1, ZNF140, ACACA, ITPRID2, RUNX1T1, TIFA, BRINP2, ANAPC4, NKAPD1, MAGOH, ZC3H7B, CTDSPL, CERKL, PARP11, ABHD16A, KCTD18, GLRA1, SEL1L2, GABRA2, ZNF880, RUFY3, GTF2H1, ZBED8, CAV2, RHAG, PRPF39, CRP, TACR2, GPR139, GPX5, IMPDH1, FGFR3, ITGA11, CENPU, RAB3IL1, NLRP8, SEZ6L, FRYL, DHFR2, FAR1, DHCR7, FOXN3, TRIM26, BEND5, PPP6R2, HCRTR2, BICD2, UBN1, FREM3, CACNB4, PKHD1L1, OR5K2, NRBP1, TBC1D9, PCDH11Y, IRF8, TNNI3K, CLDN34, KRABD2, SDC1, ADGRA3, SORCS1, ADGRB1, BAP1, EPRS1, LRRC8B, INHBE, ABCC3, KRT84, IL34, ADAMTS2, PLA2G4D, WDR86, PLCH2, ATP1A1, GRIK2, ROBO1, NANOS3, CDC25C, CAMTA1, SLC12A6, TBC1D19, KCP, NDN, ITLN1, CMKLR2, GLIPR2, MXRA5, THNSL2, ELAPOR1, PAPOLA, TNKS2, MYO1B, ZNF614, STK32C, RMI1, SUN3, GLG1, ISG20L2, LRRC66, PTGER3, DNAI7, USF3, RABEP1, ENPEP, BTBD3, DIS3, CACNA2D2, OR10AG1, HMMR, CPSF1, SAMD14, GNS, ANXA7, BTBD19, TRIM36, NPHP3, PRELID1, HELB, LONRF2, TRIM34, TMEM132D, CTCF, NOP56, HP, DNAH11, SLC25A16, C18orf63, CDH11, ARMCX3, OPRD1, LRRC41, PTPRJ, MTHFD1L, WDFY3, FFAR1, ADAMTS20, OR6M1, CHD6, MICOS10-NBL1, TRIO, PCDHGC4, YAP1, OR10H1, STAU1, VWA5A, ABCC6, SLU7, ANTXR2, TDRD5, IFT88, MRPL34, FLNA, MDGA1, VWA3B, SLC35F3, ADAM33, GRM3, HLF, BIVM, AR, BCL2L14, MSH3, MED1, ZNF106, ZNF735, MKLN1, YEATS2, THBS3, NTNG1, AVPR1B, NCAPD3, ARHGEF35, RRP9, CFAP43, ATP1A3, FUZ, GIMAP1, CDIPT, KLHL33, KRT20, CD28, SPHK2, VWA7, GRK2, NEB, IVNS1ABP, TAOK2, EPG5, LSM14B, FER, OVCH1, NUP98, GPRASP1, CUL9, RBM34, RAB38, IFIT5, RNF43, SFMBT2, PLOD1, MEGF6, NID1, ATP6V0A2, SLC4A1AP, RGS14, ABCC8, TMEM106B, LDB1, MPV17L2, PIAS3, GALNT7, EIPR1, CCDC178, WAPL, KSR1, PRKCG, HAS3, LRRC72, VIPR2, ABCC1, ANKZF1, EFR3B, ZBED8L, PTPRB, ATP6V1C1, CHI3L2, RALGAPA1, SPMAP2L, TOE1, DNAH8, LRRC47, CCDC63, ITGA2B, TOGARAM1, SMG1, GGT7, MYH10, NDUFAF4, KRT71, ZSWIM7, EFTUD2, MTHFS, PRM2, SRCAP, MTRF1L, ALKAL2, PKN3, TMEM108, CLSTN3, SPATA2L, CROCC2, PHLDB1, CSNK1G1, USO1, GEMIN5, RGS8, TOMM70, KCNK13, TMEM232, ATXN7L3B, KCNA6, ZNF705D, SLC35G2, CADPS2, ASXL1, CA12, TTBK1, DRD1, DNAJC13, SHMT1, TACC2, GLRA3, GPR84, NXPH4, NNMT, MTREX, B3GALT5, MATN4, WDR91, RHBDL3, TEX14, ACSS2, GMEB2, ARHGAP21, ANO2, EFCAB6, EBF3, NBEA, RGS7, CCIN, EVI5, MTPAP, ADAMTSL3, PADI1, AGBL1, SPTA1, ADAM32, TMTC2, FER1L5, CAMK1, CTSA, SPACA1, PRAG1, RNASE1, SP5, IFT81, MUC20, GAPVD1, DLG5, GLYATL1, MATCAP2, LRRC4B, CSPG4, SPRED3, CTNND2, DRD4, ADRA2A, GIGYF2, AGTR2, JUP, SSTR4, ZNF207, RAPGEF2, BCORL1, RAI1, SLC22A24, OR9Q2, ZNF177, RAPH1, OR52N2, DNAJC8, TUBB3, VAMP1, XK, PCDH17, TRIB2, DPH5, DCUN1D3, PATL1, UGT3A2, ACSM4, KIAA0753, DAP3, TG, SMARCD2, PIGV, DYNLL2, RYR1, PBRM1, AIF1, RELN, LRIT2, DNAJB2, PKD2L2, KANSL1L, PTCRA, DDX18, ORM2, FOLH1, ADGRE5, ELOVL4, RASA1, SLC25A4, JAG2, MFSD2A, SLC6A5, RIOX2, DENND4A, GARNL3, NCAM2, ELMO1, RPRD2, ADAM18, PXT1, LRFN5, MYO5A, TRIM6-TRIM34, DUS4L, LRRC8A, GRINA, KDM5C, TIAM1, C5orf24, BRME1, TMEM178B, PRG4, SUSD4, DMGDH, MCCD1, SMG5, AXDND1, ZNF423, NECTIN2, CDH17, DOCK5, PHF5A, TAF7L, SEC31A, NTRK1, NELL2, CRHR2, AKAP6, RBM38, DDR1, TMEM131L, CD209, TBC1D23, PCDH7, CARS2, SPP1, MAP3K5, WNK1, KIF26A, GPR137B, TIMELESS, MS4A4A, YJEFN3, ASPSCR1, ABCA10, ARHGAP17, TMPRSS13, MITF, SLITRK1, KMT2C, VCAM1, TAF1B, DNAJB5, USP39, ZNF611, MRPS12, GH1, MSANTD1, RAB3C, SYPL1, GRSF1, CYP3A5, LY75-CD302, TMBIM4, NLE1, ZNF648, AGTRAP, ZNF679, OPHN1, ALPK1, OR8B12, TMEM67, CYYR1, ANKRD36C, ABCA4, RBBP4, MYO7A, PPP1R3A, ACTL7B, TECTB, IKZF1, LRSAM1, MRFAP1L1, FASTKD4, RASA3, MYBPC3, DOCK1, ITPRIPL2, MON2, UGT1A10, GALNT1, TFIP11, CASP9, PITRM1, FKBP10, HIF1A, KNOP1, PDCL3, ID2, FMNL2, LRTM3, DGCR2, COMMD10, ECEL1, OR10A3, BBS5, PELI2, RSU1, ZNF644, DSEL, CSMD1, NUMB, STEAP4, EDNRB, THBS2, TMEM168, FAT3, POLE, TWF1, OR2B6, SLC14A2, BICC1, MYOM3, EPHB2, MYO16, CCDC141, SLC6A16, FAT1, POU6F2, SLC4A4, MAN2B1, MAN2C1, RNPEPL1, ST18, BOC, SERINC4, XRN2, AASS, DDX24, MAGEB2, CCDC13, SCYL2, EPHB3, SMAD2, NAV2, MLLT10, MTR, BMP5, POFUT2, FNIP1, RNASEK, POGK, TRPM7, NUP160, ALKBH7, STON2, PKD1L3, MAPKBP1, OR5B3, SPMAP2, CD151, ZBED4, RUFY2, SCAMP3, VHL, MYO1A, DNAH9, STAT6, GTF2IRD2B, TTC6, ADAR, CAMSAP1, ZNF518A, MVP, ARHGAP36, PCDHGA10, PNP, SLC29A2, SNX1, PCDHGA12, ZNF91, RNF145, MAGEE2, IL1RAPL2, SCN8A, NLGN2, SLC25A39, EEA1, ZNF395, ZFP69B, LAMA5, PLXNC1, OR5B17, WDR54, EXOC5, CYP4F11, LIPC, RNF111, THEMIS, SLC17A9, PXMP4, ZSWIM3, IQGAP2, VWA8, SPIN3, SUN5, ERBB4, C1QTNF12, MUC6, P4HA3, ADAMTS14, PHTF1, LINS1, TNS4, TSN, ACTB, GNAI1, PAFAH2, CFAP91, DPH2, KDM2A, RASD1, EGR4, CLUL1, SKP1, ADGRF4, ANKS1A, RNF121, HECW1, CUL7, RXRA, USP29, IGF2BP1, PTPRQ, EXTL1, SCN3B, SORL1, PCDHB11, BCL2, TEDDM1, CYP2A6, NPY, KIRREL3, CCDC138, ZNF626, IER3, SYCP2L, SERGEF, TCF20, NUP210L, BCL2L13, FCHSD2, CCSER2, MAPK8IP3, CRB1, KLHL30, MINPP1, LIG4, TXNIP, PHTF2, KIDINS220, SPEF2, FMN1, SERINC1, ZNF439, GPR157, MMP24, SLC9A2, PZP, SLC12A2, SLC46A2, ARL8B, MKI67, CIB3, PRDM5, C1R, GNA12, PCYOX1, EPHA4, SMIM24, PODXL, SI, SEMA4B, TMEM151B, ACACB, DGKI, AASDH, CADM2, SH3TC1, SH2D4B, DNAJC14, TKTL2, ALB, PTGS1, ZNF616, AOAH, IMPG1, RAPGEFL1, SLC25A29, ITGB1BP1, PDK2, GABBR1, NR3C1, SLC16A11, KCNJ3, UBXN4, MACF1, ZNF502, LRRC15, ENG, MSH2, RALGAPA2, PCDHA3, ZSWIM5, ADGRL3, TSR1, ZNG1B, DCAF7, CYP7B1, EIF2B2, CHST4, MMP11, FRY, GLI3, ADPRS, RGS22, PCDHA13, RBFOX1, SLCO1C1, GFPT2, MRPS30, CES3, GLRA2, NEK1, ENPP3, LSS, RPL22, LRP5, BTBD1, DTNA, CNDP2, CYP2A7, CEBPZ, FARP1, IL20RB, FCGRT, BRD4, GBE1, ATP11B, MAP3K13, UGT1A7, HDAC1, DHX36, SAFB, ATP1A2, PET117, CDH8, RANBP6, ATP6V0D1, CCP110, NOMO1, ARHGEF3, KISS1, SPDL1, BBS7, FERRY3, BTBD10, TDRD10, DMXL1, POC1B-GALNT4, SF3B3, PPARA, SLCO2A1, MAP3K21, FSBP, ULK4, BMP7, SLC13A4, C19orf44, IL18BP, ERCC6L2, SPDYC, ZC3H7A, DTX1, SCGB3A2, SLC16A1, MIER1, IRF1, ATP2B1, NTF3, SNX4, ARHGAP35, LENG8, DST, ST20-MTHFS, NGDN, SVEP1, BEST1, BRF2, TRAP1, WDR72, IARS2, STRN3, SOX14, COPS2, CUBN, TBX3, TRIM31, NUP93, GPR151, SLC11A1, OLAH, MMP7, PTPRE, PSKH2, ATL2, DICER1, SEC23A, CRTC3, PRDX3, ALKBH4, ERBB2, TTC23L, CAPG, PIP5K1C, TAS2R19, KDM2B, CILP2, SLC12A3, TP53RK, PDCD6IP, EMC9, ZNF337, OR52N1, ABHD17C, TRPV5, STMN3, SLIT2, CCDC27, SSC4D, LACRT, TBX2, LPAR3, RPAP1, ARFGEF2, RBM14-RBM4, VPS9D1, GTF3C1, ZNF432, FOXF1, SLC6A18, GART, SBF1, ALPK3, DOCK7, PJA2, ITGA3, TTC7A, FAM184B, GASK1B, CLPTM1L, PXDNL, FBLN1, HEPACAM2, NHEJ1, ZNF532, AFF4, RAD54L, DCAKD, CCR3, PARP9, JAK3, MAP3K1, TMCO1, ANK3, DAB2, YARS1, ADAMTS1, TTC21A, SRGAP3, FREM2, YIPF5, TNPO3, INO80D, ABCB6, CHD3, IL21, FSIP2, DNASE1L2, MED13, PLEKHS1, NACA, SEC14L1, OR1C1, GPHRA, CFAP65, IDO2, GEMIN6, KLHL17, ZSCAN23, CSN1S1, CHRNB3, ECT2L, FGD2, KRT24, SLC25A53, LGI4, AK4, SYDE1, NUTM2G, DUSP9, C3orf49, PER1, TMEM184B, TSHZ1, TDP1, KANK1, MKS1, DSCAM, TECRL, PLA2G4A, FAM186A, TTC39B, AKIRIN2, EFCAB5, UTP6, GTSE1, ANKRD6, NALCN, COBLL1, CUL3, SETD2, HTATSF1, KIAA0319, R3HCC1L, COL22A1, ATF7, PIGR, PRTG, ZNF789, IRS2, FTCD, C5orf52, EEF1G, EXOC6, MARF1, DPY19L3, ASB4, CFAP251, UBXN8, NCKAP5L, NSD1, DMXL2, NOL3, TENM3, TNRC6A, TASL, ATP2C1, OR1G1, MTUS2, SNAP91, SLC67A2, NPEPPS, OR5D18, PARP10, CDC42BPG, RSF1, MCHR1, MAP3K20, TERB1, GPR149, NAV3, FEV, CBLL2, CENPO, ITPR2, TOP1MT, AHCTF1, HYCC1, RLN2, OCA2, ZNF341, TRIM60, TARM1, SIGIRR, SYNGAP1, MINK1, CACHD1, PITPNM3, C10orf90, DNAJC11, RIOK3, OBSCN, FLVCR2, EHHADH, SNX20, CEP135, SPNS1, SLC44A1, NECAB2, OR6C74, MUC3A, MYH6, KCTD15, PCNX1, PTCHD4, CETP, MOB3A, SHOX, HIVEP2, CPNE2, NUDT4, SPATS2, TTC39C, ARL6IP5, PCDHB7, GOT1, OR11L1, DNHD1, MOG, RASSF4, TRPM3, TTLL11, OR2L3, ARSF, SLC17A1, PKDREJ, IFT54, VN1R4, OR2V1, PRAMEF2, DGKB, XDH, UACA, ABCC12, ZDHHC11B, SPG11, HERC2, CEACAM7, GPHN, BSN, TARS1, ATP9A, OR5AN1, TRABD2A, EPHX3, CHD4, ITGA5, HNRNPAB, GPR3, RPL10A, ATE1, FBXO24, CDH7, OR52E6, FLYWCH1, KSR2, ARPC1B, SNAPC4, PCSK7, FUT6, PLXND1, MPND, MTO1, SFI1, MUC16, FPGT-TNNI3K, LRRC70, ARHGEF19, ERCC6, CHD9, OLIG1, WLS, SMARCAD1, MAGEC3, SPANXN5, DAPK2, P4HA2, TM9SF2, PCDHGB6, LYST, PCDHB6, STK31, OR13H1, HYKK, ADAMTS10, TMEM132A, ADCY8, SUZ12, CACNA1S, NLRC5, PTPRD, PHF20, ZNF599, DES, FHOD3, SYT1, HIGD1A, TTLL10, AMER1, BCR, ADGRG7, SDCCAG8, ZFHX3, ZNF208, NEGR1, SLC17A7, TRIP6, MELK, ZNF407, RCC1, DMD, ADAMTSL2, VANGL2, KCNA4, PEX3, KRT3, PCDHA2, RPL23A, MYO18B, ANK1, LRRC28, FNDC1, GALNT4, AP1AR, ZNF229, EIF3L, FAHD1, DOT1L, CEP63, TIPE3, GGCX, KIAA2013, PCDHA11, TOP2B, MUC4, ZNF680, NET1, MTRF1, TRPM8, SNRNP200, DYNC1H1, PLA2G4E, POGLUT3, CD1C, VWF, TUBGCP3, PACS2, CACNA1C, ELFN1, CCDC14, NPC1L1, NAXE, TNKS, PNPLA1, FBN1, KCND1, TCL1A, NCCRP1, CEACAM16, PLEKHA6, ATXN3, TAF4B, TMEM26, PPP1R3B, REM1, CORO2A, CFAP99, SCAF11, SLC35G5, PCNX4, CAPRIN2, HS3ST3B1, OR14A2, RPS6KC1, YTHDC2, HIVEP1, SYNE1, PRSS33, FBXO43, INPP5B, ABL1, PTGES, CSMD2, NOC2L, CPEB4, MBTPS2, ST7, CYP26A1, CLPB, SBSPON, SPNS2, ADGRB3, ACAN, ZNF256, IFT140, FANCG, WDR35, ZNF646, PDE6B, APPL1, ADCK5, IFIT1B, MLANA, RPS6KB2, WDR26, NUGGC, RPP40, IL20RA, EPB42, BHMT, WWC1, MECOM, SCN9A, ITGAE, SLC12A7, TXNDC11, AP4B1, ARHGEF17, ZFP1, KCNK3, C16orf89, TNC, CNOT1, EMILIN3, NBPF14, MRGPRG, CCDC106, CNTN2, CCDC171, KPNA4, RFX1, FIGN, SLITRK3, MYO1D, PARP15, PGAP6, ENY2, GGA3, PRICKLE1, TPP1, TRAPPC13, PPM1J, MMS22L, TP53BP1, FTL, AHDC1, FFAR4, PIK3CA, DNAI1, ABCC5, GPS2, LIN52, PLCG2, USP38, SOHLH1, POLD1, ITIH5, PDLIM2, LIX1L, CARMIL2, ITGB2, SLC4A10, SLC2A9, RTTN, GRM8, PSMD12, GLP1R, RAB11FIP1, CHRM2, AK9, MATN2, ZBTB16, FAM120B, CELF2, NFE2L1, KREMEN1, IGSF8, TMEM210, SMTNL2, PDE5A, MYZAP, RAPGEF1, MEDAG, PLCL2, VIPAS39, IGSF22, GNAI3, ZNF184, OTOGL, GLS, ESPL1, SV2B, HDAC9, SLC26A1, SERPINI2, ATP6V1B2, PHIP, HSFX4, MYL1, RAF1, TTC3, FADS2, PKD2, SMYD4, GPR17, UNG, RNF11, DMTF1, CDA, ADAMTS5, DTWD1, SLC7A2, PARD3, HRNR, PFKFB1, COL9A2, TMC5, ADGRF1, MCTP1, MTMR3, VIRMA, ZFP36, BIVM-ERCC5, NTN4, KIF1B, KCNB2, PDAP1, RALGAPB, PCMTD1, CBX3, TTI2, KRT16, PPWD1, PUF60, RECK, PCDHGA6, MTG1, CHRNG, APOB, IFFO1, GNPTAB, BOP1, HSPA6, RUNX2, CNTN5, PRDM2, TRIM24, CLIP1, USH2A, ZNF81, GABRR3, ITM2B, FAM181A, SLC45A4, ESF1, CACNA1G, MAP1B, PARG, CCDC88C, FAM174C, OR2J2, BPIFB6, OR56A4, HERC1, HK2, SUPT16H, SEC24A, NR2F1, SKIC3, FERMT1, DCC, AZGP1, SORBS2, POLR2B, ABAT, KLHL40, CYP2D6, DDAH1, AARS1, ST6GAL2, MTX1, FBXO47, SLC6A3, USP24, TMEM151A, HGSNAT, ABI3, ACAD10, ARSL, PLD5, TBC1D2, SCN1A, GLDC, PIGN, CIMIP7, KCNH5, OR8B8, FASTKD1, SGPL1, ADCK2, PDGFC, PPP1R9B, LHFPL2, GP9, TBL2, KNG1, WASHC2A, STIP1, HSD3B1, CYFIP1, C20orf141, KCNQ1, SUN2, PRSS36, CHRNA4, MS4A4E, PTGDR2, PIEZO2, AP2A2, PARP1, SLC22A4, ACOXL, MAP1A, PREX1, SEMA6C, KCNA10, RNPEP, IER5, RYR3, CHD7, ANOS1, GIMAP6, ZBBX, MR1, OR14C36, TRIM3, TACR1, TEAD1, COL7A1, DHRS4, GABRG3, PDILT, CYP26B1, TENT5D, COL14A1, CHD1L, TMPRSS11D, KCNH3, MAGEB3, N4BP2L2, PRAMEF1, ZNF782, GRM1, PKD1, MAN2A2, KARS1, CYP7A1, ADAP2, NR2F2, THBS1, HECTD4, AMDHD2, PRSS8, ACY3, S100A10, CYP17A1, CD72, MAP9, PER3, SLC19A1, PCDH15, MICAL2, ARHGAP9, FAM8A1, ZNF649, SANBR, MYH7B, OAS3, LIN28A, SLC5A7, NEO1, OGFOD2, DDX59, APOH, TIMM23B, KIF20B, DDX60, FYB2, ZBTB6, SREBF1, P3H1, KPNA5, PEX1, OTUD7B, MTF2, MICU3, HLA-DRA, OR51I2, SIPA1L3, NBL1, JMJD4, SLC25A33, PLAGL1, GABRR2, SLC25A2, WDR97, SIPA1L2, ACAP2, DZIP1, SETDB2, L3MBTL2, DOCK9, BCAT1, SPTAN1, SH3PXD2A, HADHA, TRPV4, LRG1, AHI1, HDHD5, KMT2A, ASTN2, NTF4, ELL2, SLC16A10, KRTAP19-3, LRRC46, PIKFYVE, DPCD, TUBGCP2, RIMBP2, PTGR2, GBF1, ZNF670, ASPM, ARHGAP30, CD4, HNRNPM, HTD2, UPF1, FCAMR, GALNTL6, ZNF268, GNE, KIAA1671, SLIT1, ADA2, FAM186B, ACSL5, TRAPPC2L, SLC39A6, MLEC, MPDU1, ZNF292, MYDGF, ICE1, PRPF8, C9orf78, ASPN, MAN2B2, CARD11, CNGA3, SLC25A47, IQGAP3, ZACN, VDAC2, TRIM49D2, GJA10, KIFAP3, HK3, KCNG1, LNPEP, CXCL12, PCDHGC3, CRTAM, TLE3, GLRB, ROMO1, OR4K2, PPP1R3G, OR1A2, CNNM3, ZNF790, F5, ERGIC3, SLC22A17, ADCY4, CKMT1A, HECA, OR5L1, HAUS2, RPL4, SNX2, BACH1, OR5D16, RANBP2, ZNF638, RCN1, GPIHBP1, OR4Q2, LRP2, POU3F3, SCIMP, CACNA1H, RPGRIP1L, COL6A6, MMP13, PLEKHG4B, ZNF597, DNAH5, IL4R, CCDC163, ELOA, OGA, NKAPL, ZNF114, GOLGB1, ABCA7, PPP1R8, NLRP12, GPRIN2, SPHKAP, SUPT7L, GTF3C3, FCSK, TRIM42, RHPN1, ATIC, NKAIN3, SOX6, TRRAP, HNRNPUL1, TDRD15, SMG7, BMS1, CEP152, PDIA2, ATXN7, CLCA2, TET3, FIGNL1, THRA, BAX, XKR6, ALOX12B, CLDN17, PRX, ATAD3C, NAPSA, NIPAL2, GOLGA8H, MED13L, ZCCHC17, SPECC1L, C8B, C1S, EDEM2, CDH16, NUP37, CTXN3, CNOT7, GARIN3, GTF3C5, WDR6, LRRK2, MYO5B, EXOC1L, C1QB, ATP8A2, UGT1A4, PGBD3, MYOCD, RBM4B, NMT2, CASZ1, PRKAG3, ASL, LATS1, LYSMD2, NUMA1, THSD7B, MGAT3, CCDC149, C4orf17, DNMBP, FAM53A, SLC23A3, FNDC3B, RCOR3, KMT2E, MMP24-AS1-EDEM2, CSMD3, ZDHHC2, POFUT3, BTF3L4, ZNF25, PTEN, SLC45A2, CEP95, COL11A2, NHSL3, FAM47A, TENM1, LARP4B, PTCD3, TET2, OR52H1, SMARCA4, CNGA1, PDCD2, DHRS9, AADAT, ZNF16, SLITRK5, SH2B1, GLYATL3, TRMU, HSPA8

Column: NIHMS1597713-supplement-Table_S4.xlsx-electron_transport_chain-Unnamed_0
Caption: similar to previous studies investigating colorectal and high grade serous ovarian cancers (Figure 3A; **Table S4**)
Genes (76): ATP6V1H, NDUFA8, NDUFV2, UQCRH, NDUFA3, COXFA4, NDUFA7, COX6A1, COXFA4L2, NDUFS3, UQCRFS1, NDUFB6, NDUFS4, UQCRB, UQCRQ, NDUFS5, NDUFA6, NDUFA10, NDUFB3, ATP6V1A, COX6C, NDUFA2, SDHB, NDUFS8, UQCR10, ATP6V1C1, NDUFB10, COX4I1, NDUFB7, ATP6V0D1, CYC1, COX17, ATP6V1B2, NDUFB9, NDUFV3, COX5A, SDHC, NDUFAB1, ATP6V1F, NDUFC2, ATP6V0A1, UQCRC2, ATP6V1D, ATP6AP1, COX5B, COX15, NDUFV1, ATP6V0A2, COX6B1, NDUFB5, ATP6V0C, MT-ND1, ATP6V1B1, COX11, NDUFB1, COX8A, ATP6V1G1, NDUFB8, NDUFA5, NDUFA11, COX7A2, COX7A1, UQCRC1, ATP6V1G2, NDUFA9, ATP6V1E1, NDUFS2, MT-ND2, NDUFS7, COX7C, NDUFC1, NDUFS6, COX7A2L, SDHA, NDUFS1, NDUFB4

Column: NIHMS1597713-supplement-Table_S6.xlsx-Kinse_substrate_before_ranking-The_values_are_fold_change_log2_scale_between_paired_tumors_and_NATs; NIHMS1597713-supplement-Table_S6.xlsx-Kinase_substrate_after_ranking-Only_fold_changes_showing_1_5_increase_were_considered_for_the_ranking
Caption: and MAPK1 (ERK2) as two highly ranked phospho-substrate events in most tumors. (Figure 5A; **Table S6**)
Genes (8): EGFR, CDK7, MAPK3, MAP2K1, AKT1, CDK6, WEE1, CDK4

Column: NIHMS1597713-supplement-Table_S6.xlsx-Kinse_substrate_before_ranking-Unnamed_2; NIHMS1597713-supplement-Table_S6.xlsx-Kinase_substrate_after_ranking-Unnamed_2
Caption: and MAPK1 (ERK2) as two highly ranked phospho-substrate events in most tumors. (Figure 5A; **Table S6**)
Genes (103): RUNX1, CDKN1C, MTOR, CDK1, IRS1, TOP2A, BCL3, HSPB1, RB1, VIM, YBX1, GSK3A, RPTOR, MAPK3, STAT1, PYGO2, BRAF, ZFP36L1, SMAD3, KHSRP, PKM, FAF1, ATG4B, ATXN1, PTPN12, MED1, ARHGEF2, DLC1, BABAM1, ARRB1, ACAP1, GSK3B, VCP, MYLK, RUNX2, EIF4EBP1, SYMPK, PIKFYVE, MED14, ETV6, PFKFB3, TAL1, FOXO3, LIFR, MAPK7, NUP50, SKI, MARCKS, CDKN1B, SMAD2, PIP5K1C, PEA15, TIFA, ZYX, PTPN1, DNM1L, MAPK1, MCL1, NR3C1, BCL2, LMNA, FLNC, LYN, EMSY, SLC9A1, CDK12, CTTN, MCRIP1, MCM2, ATF2, SH2B1, RANBP3, NCF1, PFKFB2, NCOA2, EDC3, NIBAN1, MAP3K11, AR, CASP9, HNRNPK, BAG3, PPP1CA, PDCD4, CARHSP1, EZR, MRTFA, HSPB8, RXRA, PML, AKT1S1, EXOC7, GPRC5A, SH3RF1, CDK11B, NOS3, MITF, BCL6, BAZ1B, HSF1, BAD, CANX, CTNNB1

Column: NIHMS1597713-supplement-Table_S6.xlsx-Network_Module-List_of_network_clusters_derived_based_on_the_topology_of_co-expression_network_based_on_103_clear_cell_carcinoma_samples
Caption: and MAPK1 (ERK2) as two highly ranked phospho-substrate events in most tumors. (Figure 5A; **Table S6**)
Genes (285): MLF2, EIF2B5, DDX20, CHD2, INTS6, SMIM29, LTV1, INTS13, NFYA, ATRX, GAK, TOMM20, FAM177A1, APPL1, RPRD1A, CDK10, OSBPL8, LSG1, AIMP2, MYO1G, USP53, FARP2, NUP214, SOWAHC, TCF7L1, NACA, TFDP2, NCOA6, GTF3C4, CDR2, NCOA1, TPMT, HNRNPA3, SRSF1, PSMA5, KIF13B, RBM33, TAF6, SUPT16H, WTAP, CTIF, DEAF1, EIF2S2, JRK, PARN, ALDH1A1, SNX19, CHD7, EMX2, RBPMS, HLTF, PPP4R3B, DNM1, BOD1L1, TAF11, ZNHIT2, TOP2B, WAC, MCM9, NUP188, OGFR, SMARCC2, OTUD4, PAPOLG, PPHLN1, PRKCE, ZNF852, RPS6KA3, ANKRD11, SIN3B, SAP30L, FBXL2, PCMTD2, SCAMP4, DENND1A, ZBTB17, ABCF3, GFPT1, PPP1R13L, H2BC12, EPB41L1, TOMM22, OXSR1, DCAF1, RBM39, THOC1, ADRM1, USP8, TCEAL1, SENP7, FKBP15, DHX8, CWF19L2, SAFB, SMARCD2, GPATCH8, VASP, TMEM64, ZNF784, LARP1, SRSF11, OR2L5, TBCC, MRPS18B, UPF2, SALL2, AHCTF1, QRICH1, ZNF174, TBC1D10B, SP100, BCL9, MGMT, PRDM11, ZC3H14, FBH1, SCAF11, CNOT4, ARGLU1, CDC42BPB, SHPRH, NUMB, RBM25, ROCK1, PSMD1, SUDS3, RBM22, ZNF250, ZNF696, RBM15, TRAPPC12, N4BP1, MEAF6, SNW1, PHF14, KAT14, ETS1, NIBAN2, IK, KRABD3, MSL2, RCOR1, HAUS6, TTBK2, MAPK1IP1L, PDAP1, SMARCE1, HIP1R, FXYD2, TAF12, FNBP4, GIGYF1, AFAP1, CLCN5, EHMT1, NUP153, DDX17, MDC1, IST1, TAF2, SMARCAD1, MORC2, MCMBP, LUC7L3, FAM76B, TRA2B, DBN1, CDC23, TSHZ1, IFIT5, SH3BP5L, WASHC2A, POU2F1, RANBP2, NUFIP2, GPALPP1, CABLES1, RBM7, FUBP1, ING1, HUWE1, RBM5, C5orf24, FIP1L1, CARMIL1, ACBD5, GGA2, PHF2, CMTR1, DDX46, EIPR1, MATR3, RBMXL2, LIN52, USP48, YBX3, MIB2, RBBP6, SH2D4A, MAP7D1, MSL3, ZBTB7A, USP20, THRAP3, FUNDC2, CHAMP1, QSER1, SFMBT1, CIZ1, LMNB1, CCAR2, SSRP1, SNX18, EDC4, TOX4, KIAA1143, MCRS1, PCYT1A, PARP4, PBX1, PLEC, HNRNPA1, MED13, TASOR, FTSJ1, TGIF2, ACIN1, PKD2, PPP1R9B, CNOT1, NCOR1, KBTBD7, SRSF3, EIF4G1, ILF3, WNK1, SH3GL1, RDX, BRPF1, SON, EXOSC9, MED29, ADAM10, RPS19, OXR1, TMEM11, SET, AZI2, MRE11, GTF2I, HNRNPCL3, TBC1D1, UBXN1, PARD3, CRBN, ERP44, EPS15L1, SRRT, XPC, ZCCHC8, ZC3H13, PIP4K2B, KLHDC4, GAREM1, CBY1, THOC2, ZNF503, RAB5B, ZC3H4, DDX3X, SART1, PNN, PLCG2, INTS1, NSD2, KDM3B, PKNOX1, ARHGAP32, SRBD1, TAF9B, CDC37, PEA15, IRF2BP1, ARHGAP27, RAB44

Column: NIHMS1597713-supplement-Table_S6.xlsx-Network_Module-Unnamed_1
Caption: and MAPK1 (ERK2) as two highly ranked phospho-substrate events in most tumors. (Figure 5A; **Table S6**)
Genes (190): PDGFRA, SLC12A2, AMOTL1, ILK, SH2D3C, SLC47A2, TCF4, LTBP1, PVALB, KCTD8, EYA1, PDE5A, MYH10, MRC2, AARS2, MUC13, FBXL6, HEPH, ZCCHC24, SEPHS1, ZBTB46, NPY1R, PLCL1, PCDH12, AQP2, TMEM132E, NOS1, SPNS1, ARHGEF37, AOC1, ANTXR1, ZNF800, SLC26A6, TEAD3, H1-0, MYCT1, JDP2, SLC39A4, ATP6V1G3, HDGFL3, HSPB6, TLE2, CREB1, SCARF2, MFGE8, ITGAV, DGKB, MEIS1, SMTN, TFCP2L1, ARHGAP20, RAPH1, TSHZ2, EIF3C, ATP5PO, SOD3, CNKSR2, GAS2, RBP1, CRYAA, TDRP, ARRB2, SLC5A9, DOCK9, ACOT11, PGM5, PIPOX, PID1, TBX2, CALML3, LAMC1, BSND, CHL1, PDE1C, SH3D19, SEPSECS, IQSEC1, PAPLN, PLA2G4A, AMT, NPY, ADAMTSL3, ERICH4, SLC22A13, TPM4, TCF12, SYNC, NUMBL, MLF1, EIF2S1, GJB1, NHSL2, IDH1, PPM1J, HECW2, LRCH2, FBP2, HRC, SLC16A9, ARHGEF7, PRODH2, CALD1, VCL, TCF21, CADM4, TACC1, PROB1, STK10, GRIP2, TCEAL5, SCLY, PRX, NFASC, ATP5F1C, PSAT1, CDH9, SEPTIN11, HOPX, VAC14, MAP1B, NPHS2, SLC36A2, CNN3, CLDN16, MFAP5, SLC9A4, FOXO4, MYL6, SORD, RARS1, FTCD, HAO2, PGAM5, NR2F1, OBI1, SMARCD3, MAPK4, ZNF697, THSD4, PDLIM2, COL16A1, MAGIX, LHX1, SUSD5, NGFR, EFCC1, ADGRA2, LDB3, MADD, MPRIP, SHISA2, TCEAL2, SORBS2, TEAD2, HOXB6, PRR14, FILIP1, USP2, ULK1, AKT1, ANKRD34A, SLC34A3, GK, NUAK2, FBLIM1, SVIL, DDC, SORBS3, PALLD, AGPS, LAMB2, SPEG, FABP1, PTGER4, RGCC, UQCRC1, ACVR1B, IRX2, DAAM2, TCEAL6, CASR, MT1H, SLC51B, PCDH18, ZBTB47, FGF1, GLUD2, KIAA0319L, ANKLE2, EPN3

Column: NIHMS1597713-supplement-Table_S6.xlsx-Network_Module-Unnamed_2
Caption: and MAPK1 (ERK2) as two highly ranked phospho-substrate events in most tumors. (Figure 5A; **Table S6**)
Genes (168): NAA30, CLU, KDM5A, GGNBP2, HBA2, PPM1A, TUBA4A, HTATSF1, PRKCI, BHLHE41, LYST, ADAT1, NR2F6, SNX24, ADAR, EIF5, NMT2, ZFP36L2, SH3BP5, PLEKHF1, EPB42, PSAP, NDUFB7, CXXC1, GPAM, NMT1, PRG4, NSRP1, APOA5, GTF2A1, BANP, ALDH1A2, RANBP3, MVD, TSNAX, SEC13, TIAL1, TUBA1A, GEMIN8, MYO9A, UBR2, HDLBP, CST3, STARD13, NEB, FLI1, ZNF18, EIF3D, MSRB3, KNG1, PIAS2, PTPN21, DCAF11, DNAJB9, FSIP1, DDI2, HBB, SELENOP, NOL9, IGFBP2, MYSM1, BEND7, ZBTB48, UVSSA, ZNF444, SUPT7L, DMTN, RANBP9, ATP6V0A2, ZBTB1, NSMCE4A, APBB2, VDAC3, ASH2L, ZNF787, VTN, TP53BP1, CFHR2, FHIP1B, ZNF397, IKBKG, LUC7L2, ZFPM1, DCAF5, SLC9A8, HIPK3, STON1-GTF2A1L, PDE4DIP, IGFBP1, IFT38, ABRAXAS2, DTX3, C2CD3, CA2, RASAL2, DNAL1, CPSF2, TRPC6, ANKS3, AHSG, RPLP0, SPTY2D1, SPP2, NDUFAF8, ERCC4, CNN2, TSR2, PRDX2, HERC2, ESRP2, LIMS1, FAM193A, F9, CBX7, APOE, DDAH2, SPTA1, SUZ12, HNRNPCL1, BCL6, BBLN, HP1BP3, MEPE, CAMK1, CCDC97, UBA3, CFH, CALM2, NFYC, ABL1, DEPDC5, PTBP3, SAAL1, TUT7, PCSK9, PRDM4, AFTPH, HNRNPU, TUBA1C, CHGA, NFX1, MED26, SENP6, OCLN, ANKS1A, CAMSAP3, ZFC3H1, XRCC1, TNPO2, NUCLEOLIN, DENND6A, NOL3, RRN3, RALY, MTMR3, CBX4, ZNF644, SIRAL2, ZNF451, SMYD5, UROD, RNPC3, KIF1A, DOCK11, PPP1R11, ST13, TRIM25, ZSCAN21

Column: NIHMS1597713-supplement-Table_S6.xlsx-Network_Module-Unnamed_3
Caption: and MAPK1 (ERK2) as two highly ranked phospho-substrate events in most tumors. (Figure 5A; **Table S6**)
Genes (130): FRMD3, PHACTR4, ANKRD27, HECTD1, FHOD3, VRK2, IRS2, EFHD1, MYO19, VPS13D, ZFYVE9, RAB3GAP1, COG1, KTN1, ANO10, SNAP29, VPS13C, CYB5A, MME, WASHC3, SNRNP70, WDR72, RC3H2, TBC1D17, SMAP2, POGZ, WWTR1, BIRC6, SPCS2, ARAP1, RNF11, C1orf210, FADD, MTMR12, DFFA, EVI5L, CANT1, BLZF1, SLC5A3, JPT2, GOLGB1, SPATA18, PPP3CA, PRKD2, PACS1, SYDE1, USP33, CLINT1, EPN1, SLC4A4, GARNL3, SRC, GPHN, SLC35A5, VPS53, PLPBP, CHMP1A, PRKAB1, PEX19, TBC1D12, TMEM139, SCAMP2, TMEM134, TMEM131, SH3TC1, TMEM200A, SNX1, PPP1R12C, PPM1G, ALDH16A1, RAB4A, EPRS1, PRKN, SIPA1L1, ABTB2, EIF2S3, CSDE1, SQOR, STMN1, SEC16A, SLC16A3, LDLRAP1, UBAP2L, SLC16A12, TTC39B, CAPNS1, OGDHL, AP4B1, TANC2, WDR91, MTFR1L, TRAPPC8, VAPA, NDUFAF2, HNRNPAB, OSCP1, FMO1, ALDH3A2, PRRC2C, RABGGTA, AKAP1, SLC5A12, GRAMD1C, ARHGAP35, TAPT1, USE1, BUD13, BHMT, SNX27, TSC2, AKT1S1, PPP1R16A, SRP54, OSBPL9, STX17, VPS45, FERRY3, BCR, COBL, VPS50, RRAGC, ACAP2, NDFIP1, LAMTOR1, LZIC, MTMR4, STX10, SLK, UBE2V1, PRRG1
